Source: Rummagene, which extracts columns of genes from supplementary tables. Genes are given as human symbols even where the study used another organism, and not in the table's order.

Genes (201): ADGRF5, ADRB1, ANKRD22, ANKS1A, ANOS1, AP1S2, APOE, ARHGAP18, ATF3, B3GNT5, BMPR2, C1QA, C1QB, C1orf115, C4BPA, CA4, CAMK2N1, CAPG, CAVIN2, CCL18, CCL19, CCL2, CCL22, CCL3L1, CCL5, CCR5, CD68, CD79A, CD93, CD99, CEACAM6, CEMIP, CHIT1, CILP, CKB, COL15A1, COL1A1, COL1A2, COL5A1, COL5A2, COXFA4L3, CPNE5, CREB3L2, CRIP1, CTSD, CTSK, CTSS, CXCL13, CXCL2, CXCL9, CXCR2, CXCR4, CYBA, CYBB, CYP1B1, CYP27B1, DCN, DEDD, ECSCR, EDN1, EGR1, EPAS1, EPCAM, EPHX1, FBP1, FCER1G, FCGR2A, FCN3, FDCSP, FERMT3, FILIP1L, FTH1, FZD4, GAS1, GLUL, GNB1, GPIHBP1, GPNMB, GPRC5A, GREM1, GRINA, H1-3, H2AC17, H2AC4, H2AC7, H2BC13, H4C11, H4C12, H4C14, HBB, HBEGF, HDLBP, HERPUD1, HLA-A, HLA-DMB, HLA-DPB1, HLA-DQA1, HLA-DRA, HSPB8, IDO1, IFI30, IGLL5, ITGA8, ITPKC, JUN, KCTD3, KDR, KLF10, LAP3, LAPTM5, LGALS1, LGALS2, LGI2, LILRB4, LITAF, LPL, LTF, MAMDC2, MAN2B1, MMP1, MMP12, MMP14, MMP3, MMP7, MT1E, MT1X, MT2A, MZB1, NCF1, NKD1, NNMT, PABPC1, PALM2AKAP2, PCDH1, PGD, PI3, PIM2, PLA2G2D, PLAU, PPA1, PRDX4, PREX2, PRSS12, PSMB9, PTAFR, PTGDS, PTPRCAP, RAP1B, RASSF4, RCN3, RGS10, RND1, RPL21, RPL23, RPL27, RPS15A, RPS2, RPS20, RPS24, RPS26, RPS7, S100A12, S100A8, S100A9, S1PR1, SEMA3G, SERPING1, SERTAD1, SH3PXD2B, SLC29A3, SLC6A14, SNN, SOCS3, SOX7, SPP1, SSR4, ST6GAL1, STC1, TACSTD2, TAGLN, TAGLN2, TDO2, TENT5B, TENT5C, THBD, TMEM176A, TMEM204, TMT1A, TNFAIP1, TNFRSF10D, TNFRSF6B, TNNC1, TSPAN13, TSPAN33, TSPAN7, TXN, TYMP, UBD, UBL3, VEGFD, WWC3
Column: aging-13-202634-s002.xlsx-Sheet1-Unnamed_1
Caption: functional and pathway enrichment analysis. All of these lncRNA target genes were differentially expressed (**Supplementary Table 4**)

Paper: PMC8034958
